Paper: PMC11377535
Gene lists read by software from the paper's tables and supplementary files (Rummagene). Names were converted to human gene symbols, whatever the organism studied; row order is not kept.

Column: 41467_2024_51186_MOESM5_ESM.xlsx-2_barcode_cellMarkers-gene_name; 41467_2024_51186_MOESM5_ESM.xlsx-3_readout_sequence-gene_name; 41467_2024_51186_MOESM5_ESM.xlsx-4_final_probes_cellMarkers-gene_name
Genes (124): SLC7A13, MOXD1, AQP4, MYLK, SLC5A2, KLK14, AQP2, SH2D4B, SLC4A1, WNT16, ACTG2, NTRK3, CDH5, PLVAP, WNT9B, PDLIM3, CD4, HMX2, GATA5, CRABP2, SLC22A8, GDF15, PAPPA2, SLC39A4, LRG1, NR2E3, CD3D, SPP2, SPOCK3, PHGDH, LRRC52, IL7R, KIT, AADAT, CALB1, AXIN2, SLC5A12, CDH13, CD14, C3, STK32A, SLC34A3, PRLR, PLK5, UPK3B, ADGRF1, INSRR, GZMB, C1QC, BTC, TREML4, SLC34A1, EHD3, SEMA3D, CD79A, SPTSSB, CLCNKA, ROBO2, PYGM, FRZB, P2RY1, SLC14A2, KDR, GPIHBP1, LYVE1, LEF1, CLDN16, NTRK1, FOXF1, MS4A1, NCCRP1, AQP6, ANGPT2, KRT5, BST1, CYTL1, CYP4B1, GPX6, KCNE1, PTGER1, MCOLN3, MAFB, MME, UPK1B, AQP1, LTB4R, ALDH1A3, GJA5, APLNR, FOXI1, NOTCH3, MYH11, CPM, WNT7B, FBLN5, SLC2A9, CD300E, TRPV5, STMN2, CYP2E1, SLC26A7, PSCA, NPHS1, ACSM3, CYP7B1, TCF7, LY6D, CD3G, NPHS2, FOXA1, UPK3BL1, SLC8A1, SLC26A4, TBX18, MGAT4C, PROK2, SLC14A1, DMRT2, NOS1, CLEC10A, SLC12A3, PROX1, FST, UMOD

Column: 41467_2024_51186_MOESM6_ESM.xlsx-2_barcode_genes-gene_name; 41467_2024_51186_MOESM6_ESM.xlsx-3_readout_sequence-gene_name; 41467_2024_51186_MOESM6_ESM.xlsx-4_final_probes-gene_name
Genes (1087): SPARCL1, FXYD6, PAX8, KCNC2, FMO5, PCK1, ATP6V1C1, GPC6, SLC13A5, FCMR, FCGR1A, HIVEP2, CCL22, SLC12A1, AGT, TPM1, NAPSA, KIF15, PIK3IP1, WWTR1, RFX4, MEIS2, CDC6, FOLH1, RAD54L, CCM2, CCDC182, APOE, ITGA1, KLF7, EPS8, LAG3, USP50, SRSF2, DENND2A, MERTK, PTCHD4, IFFO2, CD74, NRP1, MSLN, LCN2, IGF1, SELENOP, LBP, MECOM, SMIM10L2A, EHHADH, TRDN, E2F1, TMEM151B, TSHZ2, SORBS2, NEU1, LRRFIP1, FAM13A, VGLL3, CWH43, DPP6, SOCS2, NFKBIA, MCEMP1, CHCHD10, MKI67, FLT3, SUSD5, COL23A1, IFIT1, TCF7L2, E2F2, KNL1, PLPP3, TMEM150C, LMO4, PVR, FTCD, CCNE2, GCLC, GLUL, ADGRG2, TET3, TBXAS1, SHD, MAS1, VTCN1, KRT20, NHLRC4, MPV17L, ITGAL, SLC6A19, MAP3K14, ITGA3, KLRK1, NOCT, HVCN1, KRT15, JCHAIN, MEMO1, TPSAB1, CXCL16, FAM221A, FCRLA, PDZD2, TCL1A, ATP2B4, SCIN, CDK6, TNFRSF17, NEGR1, TPSB2, XKR4, SKAP1, PILRA, HOXB6, NRARP, DKK2, CXCR5, CXCL12, RAB10, CTNNA1, ACOT7, ENO3, TNIP1, ARHGAP22, HEPACAM2, ACTN1, CEP128, APOH, TET2, NSD2, SVIP, MSRB1, MGST1, PLPP1, BABAM2, LZTFL1, TMEM61, PLPPR4, DPYD, GHR, FRAS1, HS3ST5, TNFRSF1B, TSPAN5, BCL2, AARD, SERPINA6, DEGS2, PCDH7, LRRFIP2, CROT, TNFAIP3, COL1A1, CD93, BRCA1, IGF2BP2, PTK2, UGT2A3, KIF18B, TBX10, ST6GAL1, HENMT1, COL5A2, ANLN, CCR2, LDHB, PLN, GIMAP7, KCNE4, VCAN, CHSY3, VWA8, CFTR, UTRN, PRRG1, UNC5C, KCNRG, COL18A1, KCNH8, DOCK10, JUN, OSM, FGF1, CSMD1, ADORA1, PAX2, CAPG, KCNMA1, GZMK, GALR2, PCDH17, GPX8, PRRX1, CCBE1, CPNE8, AFAP1L2, NRXN3, WIPF1, BANK1, OSR2, ATP8A1, OXGR1, ITGAE, THY1, CTSL, LIMCH1, LBH, FXYD4, E2F3, CRYAB, ACTR3B, GIMAP4, DUSP9, ALPL, SYT7, SRGAP1, MYBL2, SLC5A10, CXCR6, GSAP, UNCX, MAP3K7CL, SLC6A6, ANGPTL2, GATA3, LDLRAD3, GABRB3, CACNB4, TRAF1, ARSI, FABP5, ACOT12, ACSS1, FOXP3, OSMR, ANGPT1, TJP2, ALDOB, CTNNA2, CADM1, COL3A1, CD68, FOXP1, NFKB1, PLK2, TUBB, EMCN, CD3E, NCR1, PPARGC1A, PTPRC, GIMD1, SPCS2, FLOT2, NEUROG2, ABCC3, NGF, PDZRN3, RORB, TCF4, ROR2, FIBIN, CIT, ADAMTS1, AP1S2, MPPED2, NRIP3, KIF20B, UBE2E2, S100A6, CD86, AXL, NUSAP1, TBX21, CELSR1, ALKBH5, ADGRE1, FMNL2, MEP1B, MCTP2, PAQR5, CPA2, PDCD6IP, POLR3E, TGFBR2, ATP6V1G3, TERB1, NFKBIE, SUGCT, HSD11B2, ACSL5, PARP14, ID2, FGFR2, CCR9, CST7, GCNT3, SPNS2, CDK1, ARSB, KCNT1, MAP4K4, ADAMTS9, KCNB2, KIF13B, CD24, ARHGEF39, THBS4, TBC1D1, SAMD3, AKAP12, STEAP3, ACTN2, LDB3, TNIK, SMARCA2, CMC1, CLXN, SALL3, NKD1, SRPX2, PLAUR, TIMP1, PDGFD, AK4, UBE2C, MYOF, CDK4, CHST11, TLR2, SMC4, SPON2, CPVL, RTKN2, FAM110B, TM4SF4, STK3, TNFRSF4, PSAP, RASD1, DGKG, ACSM1, FMO2, GLDC, SLC6A3, BCAT1, SPOCK2, EPHB2, MS4A2, CYP1A1, SORD, SLC9A8, PLXNA4, KRT18, TAOK3, SLC44A1, SLC6A18, YBX3, CYFIP1, LPIN1, NRGN, CITED1, PLAT, PRKCA, MACROD2, PAH, CDKN1B, ADH1A, BACE2, PATZ1, SDC1, CX3CR1, PKIA, PROM1, ASCL1, MISP, ZFP36L2, CALD1, CLIC3, PITX2, TRAF5, PPP1R16B, EPCAM, ISG20, GRID1, UNC13B, AMACR, SMAD3, SPECC1, BCL6, FBXW2, MAML2, PTP4A3, CENPE, CD79B, LMNB1, SIM2, CD7, ENTPD1, CENPF, PACS1, NEIL3, PODN, LAMA5, WASF2, GLIS2, RAB37, FHL1, PDE1A, KHDRBS2, RUSC2, RAPGEF4, SLC7A7, DLGAP4, HP, CNKSR3, CHST7, CDKN1C, STC2, BCL2L2, GNB1, IRF1, GM2A, SLC16A14, VCL, SPI1, AHNAK, AASS, TMEM86A, CTSW, KLF6, APAF1, GATM, RBP1, ACHE, RBFOX3, FZD10, CMSS1, FOXQ1, OSBP2, LRRC8A, PTGER3, MRO, FUT2, CDKN1A, LHFPL6, FCAMR, TPX2, TMIGD1, ASAP1, PTPN9, MCOLN2, ST3GAL3, ZEB2, PHACTR1, CCR4, BIRC2, NKG7, NCK1, PANK1, TNFRSF18, CCND1, CHRNA2, CBX5, ARG1, TRAF3, CASP3, MTHFD1L, C1QA, MCPH1, ADGRF5, GRK5, SLC43A2, CFAP52, MAP3K1, GPD2, XCR1, VPREB3, CFD, RIMS2, CCND3, ZWILCH, IRF7, AGMO, SHC3, CD96, EPN2, IQGAP1, CKAP5, FXYD2, SLCO2B1, PDIA4, RELA, RIGI, SLC30A2, SATB2, MAD1L1, IL2RA, MEOX2, DACH2, DSCC1, ELF5, ELN, THSD7A, PSD3, ESR1, SLC17A2, GPR39, CLDN5, GSN, FBLN2, SLC7A9, TCIM, COL8A1, SETD4, FAS, ESPL1, CD2, JAG1, NR1I4, IKBKB, CXCL2, ETS1, TOP2A, STEAP4, KIF11, EZH2, CEP112, CD8B, TLR4, TMEM108, RIN2, SULF1, TM6SF1, CSF1, SLC16A10, SLC5A8, CCR5, NAV2, UROC1, KYAT1, DUSP3, SLC5A1, PTPRM, ADAMTS5, KCNK5, IL33R, CRLF1, BIRC3, ABHD2, CTLA4, ABI3BP, ARHGAP18, PRC1, HOPX, ACKR5, G0S2, SLC1A2, TBPL2, FZD7, KIF4A, CHRM3, SOX18, PLAC8, MID1, EIF2AK3, ICAM1, CCR6, PTGER2, HIVEP1, LRP2, COL4A3, STAU2, SLC39A1, MAP1B, CCRL2, EVA1C, AIF1, DAPK2, SMAD9, BTNL9, NDRG4, TIAM1, ATAD2, TRPC6, SLC22A13, EMILIN2, CD19, F13A1, SHB, SCD, SNCA, STXBP5L, PDGFB, SLC4A9, RSU1, BPGM, RTN1, DAD1, ASXL3, CORIN, DNAH14, TYMP, ATG7, HAVCR1, TMPRSS6, PDCD1, PLSCR2, LDHD, SBNO2, SEC11A, XBP1, NPR3, SPATA20, CD40LG, CDH2, CPE, NUPR1, STAB1, ESM1, GSTM1, RPL10A, TGFB2, PTPRQ, CHRNA4, ACY3, HPGD, COL4A1, ADAMTS8, FXYD3, SKI, KCNIP4, SELL, MAPKAPK2, CD2AP, SOSTDC1, DUSP15, ACTN4, BIRC5, IL1R2, IL1R1, TEX14, UNC13C, ADAMTS13, FAT3, CSPG4, LYPD6B, TRAT1, FN1, NID2, ZFP36L1, CCDC180, ENPP2, TANK, CD81, SORCS1, CASP4, PRSS35, ITPR2, DIAPH3, FLNB, MAN1A2, CBR1, LGI1, PTGS2, ANKLE1, DLGAP1, MEST, C5AR1, GSTA4, CD83, ANTXR2, FGL2, DNASE1, KLF4, USP18, NEK2, MYH9, ITGB1, ARMC12, TMPRSS9, WNT4, CD44, LTB, GSK3B, DNM3, FCGBP, MRC1, RALA, NRIP1, CPSF4L, CCDC88C, STIP1, ALAS2, TSC22D1, ADAP2, C1QTNF3, SLC6A15, SIK1, COL26A1, EGF, SPINT2, AEBP1, GLT8D2, HMGB2, EBF1, PRICKLE2, TREM1, NT5E, NAAA, CSF1R, DAW1, RNF24, TGFB1, HJURP, ITGA6, TENM3, ECT2, MYOM2, MPPED1, CTSH, ADGRG1, CEP55, GCM1, AGPS, LSAMP, SLC11A1, ZBTB7C, STAT3, PKLR, ART3, EPB41L4A, ANXA2, GALNS, TCN2, CLIC4, SERPINB9, NKAIN2, PKP1, NFKBIZ, NRG1, PLA1A, GJA4, KCNJ15, FBXL2, IFRD1, STMN1, ECM1, LHFPL2, TNN, CELF2, TMOD1, MEF2A, MALT1, POU2F3, SOX9, SAMSN1, CXCR4, PLPP4, DDIT4L, CXCL14, PJVK, FAT1, SLC18A1, ANO6, WDR76, MXD1, CKM, SLCO4A1, P2RY14, OLFM4, CREB5, COL4A2, UGT1A1, ANKS1B, NR4A1, SGK1, FKBP5, PRR5L, ANXA3, ESRRG, KIF14, CENPU, PGF, SLC22A12, EMX1, LRCH1, GAL3ST1, MICAL3, HSP90B1, FAM13B, CD63, FBLN7, CD163L1, NAMPT, ERRFI1, FLT1, TRPC4, GC, TOB1, CLEC4E, IGFBP5, HSD17B2, GZMM, NTS, MYOM3, RNF213, IL6R, PECAM1, ITM2C, HMGCS2, KLKB1, PARM1, LIMS1, BCL3, MMRN1, PIF1, PRSS23, PRRG4, HHIP, ADAMTS16, ANXA4, TMEM252, POLA1, SMURF1, TNFRSF11B, NLRC5, ANGPTL3, KYNU, DUSP2, P2RX1, CD37, RGS4, RAPGEF5, SERPINF2, HIGD1B, ARAP2, TSPAN8, WDR17, COLEC11, RGS2, KLF2, GLB1, NCOA3, S1PR5, SLC13A3, MCM10, AQP3, SPP1, NOTCH2, KNCN, SPIB, MYO1E, CSGALNACT1, PLAU, IQGAP3, ZEB1, TNFAIP2, NCAM1, ITGA4, ANKRD6, PLA2G5, IGFBP6, NUDT19, MS4A7, PBX3, THBS1, GALNT3, PDE6A, ITM2A, ACSS2, ACKR3, PITPNA, CRYL1, SERPINB5, LAT, RAMP3, HEG1, TIGIT, RAB2A, ABCC4, NKX3-1, LAPTM4A, SYNPO, PLCH1, PIEZO1, MZB1, CDC25C, PLEKHA2, SLCO3A1, RDH12, PARVA, CXCR2, KIF23, HSD17B14, CLEC2D, ELMOD1, KYAT3, TMCC3, KRT23, CTPS2, DIAPH1, CD36, SLAMF9, GRN, LITAF, TRPM6, ALCAM, RSAD2, EDN1, MYDGF, RAD51B, MPEG1, TBX3, GAS2, TRPM3, VEGFA, POU2AF1, CACNA1I, NCF1, YAP1, VCAM1, CADPS2, CLCF1, AZGP1, ACOX1, TNFAIP8, RBBP8, TM4SF1, SEMA6A, SCNN1B, DDN, CCR7, WNT5A, IFNGR2, CST3, ADRA1A, DYSF, DNAJC17, PERP, GREM2, NCAPD2, ZAN, GNGT2, EGFR, DCDC2, CYBB, MIOX, MCF2L, RELL1, CD163, DPYSL3, CLU, SLCO2A1, GPX1, MALRD1, TNFRSF11A, EPB41L3, SLC17A3, EFNA5, MMP12, SORCS2, CACNA2D3, TRIM29, CUZD1, ASCC3, PGLYRP1, IGFBP3, PDZK1IP1, PTPN22, MYCBP2, GBP3, SEC14L4, CDH6, MEF2C, ITGB8, GPC3, CD40, MAF, PRODH2, LYN, CXCL10, KCNQ5, STX11, IGFALS, DPEP1, CAMTA1, INMT, ITGA7, ECSCR, HPD, ELOVL6, SLC22A7, TMEM52B, NUP62CL, ATP13A4, MCC, CXCR1, NAALADL2, AUNIP, MAP7D2, RTN4, MYH1, DLK2, TNF, CACNA1G, TNNT2, EFCAB11, CPA3, ASS1, PECR, IRF8, CD69, LSP1, TCF21, IGFBP2, SDK1, MET, SAPCD2, NPY1R, CD8A, C4A, PRF1, CDCA2, SPAG5, COL6A6, AKT3, SWAP70, ATP1B1, PI16, TNFRSF13C, PCSK6, RAB3B, SLC7A8, CD47, FMO1, ICOS, RRAS2, SLC4A11, CSF3R, CAV1, AMDHD1, RELB, RAPGEF1, INPP4B, MYO5A, CORO2A, TTR, EDA, LTBP4, LEPR, GRIP2, SLC39A8, PIK3C2G, GXYLT2, OAZ2, SPIDR, ERBB4, RUNX1, LYAR, C1QB, ACADM, LPL, RRAD, CLEC9A, RAPH1, ACE, CCL28, CXCR3, BCL2L1, CD27, PMAIP1, GALNT18, ZNRF3, LRRC25, IQGAP2, SAMD4A, ABI2, MYC, GPM6A, ITGAX, TMOD2, BLK, IFIT2, NAT8, ARHGAP21, PCOLCE2
